Gene lists read by software from the paper's tables and supplementary files (Rummagene). Names were converted to human gene symbols, whatever the organism studied; row order is not kept.

Genes (26): IL9, IL2, IL17A, LTA, CXCL9, IL4, VEGFA, TNF, IL5, KITLG, IL3, CCL7, IL10, IL7, IL15, MIF, IL6, IL18, IL13, TNFSF10, IL1RN, CCL27, CXCL10, IFNG, HGF, LIF
Column: 41413_2025_496_MOESM2_ESM.xlsx-BMSC_supernatants-Table_S1_Full_list_of_multiplex_Luminex_analysis_of_culture_supernatants_of_hBMSCs

Paper: PMC12703000
